Paper: PMC9771806
Source: Rummagene, which extracts columns of genes from supplementary tables. Genes are given as human symbols even where the study used another organism, and not in the table's order.

Column: 41390_2022_Article_2000.nxml--Cytokine
Caption: There was also no difference in comparison of both groups to controls pre-operatively (Table **3**)  Cytokines (measurements in pg/ml) in children DS/CHD and CHD in comparison to controls in the pre-operative periodEpoVEGFGMCSFIL-1aIL-1bIL-1raIL-2IL-6IL-8IL-10IL-18TNF-aTNF-bIFN-g
Genes (8): CSF2 IL10 IL18 IL1RN IL2 IL6 TNF VEGFA
